Paper: PMC11096380 (part 2 of 6)
Gene lists read by software from the paper's tables and supplementary files (Rummagene). Names were converted to human gene symbols, whatever the organism studied; row order is not kept.

Column: 41467_2024_48195_MOESM5_ESM.xlsx-pDC-gene
Genes (1461): A1BG, ABCA7, ABCE1, ABHD15, ABI1, ABI2, ABRACL, ACAA1, ACADM, ACSL3, ACTN4, ACTR2, ACYP2, ADA, ADA2, ADAM19, ADAR, ADD1, ADGRB3, ADGRG5, ADI1, ADK, ADPGK, AEBP1, AFF1, AFF3, AFTPH, AGPAT2, AGPAT5, AHCY, AHI1, AIRIM, AJAP1, AKAP13, AKAP9, AKIRIN2, AKR7A2, ALCAM, ALDH2, ALDH5A1, ALG2, ALOX5AP, AMIGO2, ANAPC11, ANKIB1, ANKRD10, ANKRD11, ANKRD12, ANP32A, ANTXR2, AOPEP, AP1S2, AP1S3, AP2S1, AP3S1, APBB1IP, APEX1, APH1A, APP, APPL1, AR, ARF1, ARF4, ARFGAP3, ARGLU1, ARHGAP17, ARHGAP18, ARHGAP24, ARHGAP27, ARHGAP31, ARHGAP4, ARHGAP9, ARHGEF7, ARID1B, ARID2, ARID3A, ARK2N, ARL11, ARL5C, ARL6IP6, ARLN, ARMC10, ARMH1, ARPC1B, ARPC3, ARPC4, ARPP21, ASCC3, ASIP, ASPH, ASPNAT, ATAD2B, ATG101, ATG4C, ATOSA, ATOX1, ATP13A2, ATP2A3, ATP2B4, ATP5F1A, ATP5F1B, ATP5F1C, ATP5F1E, ATP5MC1, ATP5MC3, ATP5MF, ATP5MG, ATP5MJ, ATP5MK, ATP6V0A1, ATP6V0B, ATP6V0C, ATP6V0E1, ATP6V1A, ATP6V1G1, ATP8A1, ATPAF2, AUTS2, AVEN, AZIN1, AZIN2, B4GALT1, BACC1, BAG1, BANK1, BAZ2B, BCL11A, BCL7A, BEND6, BET1, BEX4, BICD1, BICD2, BID, BIRC6, BLK, BLNK, BLTP2, BLTP3B, BNIP2, BORCS7, BRD2, BRI3, BRI3BP, BRK1, BSPRY, BST2, BTAF1, BTG2, BTK, BTLA, C11orf58, C12orf75, C18orf32, C6orf62, CA8, CALM2, CALR, CANX, CAPG, CAPN15, CAPRIN1, CAPZA1, CARD11, CAT, CBFA2T3, CBX6, CCDC102B, CCDC138, CCDC14, CCDC152, CCDC18, CCDC183, CCDC186, CCDC50, CCDC57, CCDC69, CCDC88A, CCNG2, CCR2, CCS, CCT8, CD164, CD180, CD2AP, CD36, CD4, CD68, CD74, CDC16, CDC40, CDC50A, CDCA7L, CDH23, CDK2AP2, CDKN2D, CDV3, CDYL, CEP128, CERS6, CFAP119, CGAS, CHAF1A, CHAMP1, CHCHD2, CHCHD3, CHD9, CHML, CHMP4B, CHMP5, CHPT1, CHRAC1, CHST11, CHST15, CIAO2A, CIB2, CIITA, CIRSR, CKAP2, CKS1B, CKS2, CLASP2, CLASRP, CLCN5, CLEC4C, CLIC3, CLINT1, CLN8, CLPTM1, CLTC, CMKLR1, CMTM3, CNDP2, CNOT2, CNOT7, CNOT8, CNP, CNPY3, COBL, COBLL1, COL24A1, COL26A1, COMMD1, COMMD10, COMMD3, COMMD6, COMT, COPA, COPB1, COPE, COPZ1, CORO1C, COX17, COX5A, COX7A2, COX7A2L, CPED1, CPLANE1, CPNE3, CPPED1, CPT1A, CREB3L2, CRIM1, CRLF3, CRYBG3, CRYM, CSF2RA, CSF2RB, CSNK1E, CTBP1, CTBP2, CTNS, CTSB, CTSC, CTSS, CTSZ, CUEDC1, CUL4B, CUX1, CUX2, CXCR3, CXXC5, CYB561A3, CYB5B, CYB5R3, CYBA, CYBB, CYFIP2, CYP46A1, CYRIA, CYRIB, CYSLTR1, CYSTM1, CYTH4, CYYR1, DAAM1, DAB2, DACH1, DAP, DAPK1, DAPK2, DAPP1, DARS1, DBI, DBNL, DCAF12, DCAF6, DCK, DCLRE1C, DCPS, DCUN1D1, DDAH2, DDOST, DDRGK1, DDT, DDX17, DEF8, DENND4B, DENND5B, DERL3, DHRS7, DHRSX, DHTKD1, DIAPH2, DIPK2A, DMXL1, DMXL2, DNAJA1, DNAJB11, DNAJB9, DNAJC1, DNAJC10, DNAJC15, DNAJC3, DNAJC4, DNAJC7, DNAJC8, DNASE1L3, DNM2, DOCK2, DOP1A, DPPA4, DPYSL2, DR1, DRC8, DRD4, DSN1, DST, DSTN, DTNBP1, DTWD1, DUSP22, DUSP3, DUSP5, DYNLL1, E2F5, EAF2, ECHDC1, EDEM1, EEF2K, EFHC1, EGLN3, EIF1AY, EIF1B, EIF2AK4, EIF2S2, EIF3L, EIF3M, EIF4A3, EIF4EBP1, EIF4EBP3, EIF4ENIF1, EIF4G2, EIF4G3, ELL, EMC7, ENTPD4, EP300, EPDR1, EPHA2, EPHB1, EPS8L2, ERCC1, ERCC6L2, ERGIC2, ERLN, ERN1, ERO1B, ERP29, ESD, ETNK1, ETV6, EXOC4, EXOC6, EXT1, FAABTP, FAAP20, FABP5, FAM177B, FAM221B, FAM241A, FAM43A, FAM81A, FARP2, FBXW11, FCER1G, FCGRT, FCHSD2, FERMT3, FES, FEZ2, FGD2, FHIP1A, FHIT, FIP1L1, FKBP15, FKBP1A, FKBP2, FLNB, FLOT1, FLT3, FMNL3, FNBP1L, FRYL, FUOM, FUT7, FUZ, FZD3, GAB1, GAB2, GABARAP, GABARAPL2, GAK, GALK1, GALNT2, GALNT3, GALNT7, GAPT, GAS6, GATAD2B, GDI2, GEN1, GGA2, GGH, GGNBP2, GIT2, GLCCI1, GLCE, GLIPR1, GLO1, GLRX5, GLT1D1, GLT8D1, GMCL1, GMPPB, GNA12, GNA15, GNAQ, GNAS, GNB1, GNB4, GNG5, GNG7, GNL3, GPAA1, GPATCH11, GPATCH2, GPM6B, GPRC5C, GRAMD1B, GRB2, GRIP1, GRK3, GRN, GRSF1, GSN, GSTP1, GTF2A1, GTF2E2, GTF2I, GUCY1A1, GUK1, GZMB, H1-10, H2AC6, H2AZ2, H3-3A, HCCS, HDAC2, HDAC9, HEATR5B, HERPUD1, HHAT, HHEX, HIGD1A, HINT1, HINT2, HIP1, HIPK1, HIVEP1, HLA-DMA, HLA-DMB, HLA-DOA, HLTF, HM13, HMGA1, HMGN1, HMGN2, HMGN3, HNRNPAB, HNRNPC, HNRNPH1, HNRNPK, HNRNPL, HNRNPU, HPS3, HRH2, HS3ST1, HS3ST3B1, HSD17B12, HSD17B4, HSDL2, HSP90B1, HVCN1, HYOU1, IDH3A, IDS, IFI35, IFI44L, IFNAR1, IFNAR2, IFNLR1, IGF2R, IGFBP3, IGFLR1, IKBKB, IL10RB, IL18R1, IL3RA, IL6ST, ILF2, IMMP2L, INPP4A, INTS10, INTS12, INTS6, IQCE, IQGAP2, IQSEC1, IRAG2, IREB2, IRF2BP2, IRF2BPL, IRF4, IRF7, IRF8, IRF9, ITCH, ITGAE, ITM2C, ITPR1, ITPR2, IVD, JAK2, JAML, JARID2, JAZF1, JCHAIN, JKAMP, JMJD1C, JTB, KANTR, KATNBL1, KCNH8, KCNK10, KCNK17, KCTD20, KCTD5, KDELR2, KDM1A, KDM2A, KDM4B, KDM5A, KDM5D, KHDRBS2, KIAA0930, KIAA2013, KIF20B, KIF5B, KIRREL3, KLC1, KLHL13, KLHL33, KLHL6, KMO, KPTN, KRI1, KRT5, KTN1, KYNU, L3MBTL3, LAIR1, LAMP5, LAMTOR1, LAMTOR5, LAP3, LAPTM4A, LARP4B, LARP7, LARS1, LCNL1, LCORL, LDLRAD4, LEMD3, LENG8, LEPROT, LGMN, LHFPL2, LIG3, LILRA4, LILRB1, LILRB4, LIMD1, LIME1, LMAN1, LMAN2, LMO4, LPGAT1, LPXN, LRRC26, LRRC36, LRRC75A, LRRC8D, LRRK1, LSM10, LSM3, LSM4, LSM5, LSM8, LSP1, LTAP1, LTK, LTV1, LUC7L3, LY9, LYN, LYPLA1, LYSMD2, M6PR, MACROH2A1, MAGT1, MAML3, MAN1A1, MAN2B1, MANF, MAP1A, MAP1LC3B, MAP2K1, MAP2K6, MAP3K14, MAP3K2, MAP4K4, MAPK1IP1L, MAPKAP1, MAPKAPK2, MAPKAPK3, MAPRE1, MAPRE2, MARCHF1, MARCHF2, MARCHF9, MAST3, MAT2B, MBD5, MCC, MCFD2, MCM5, MCOLN2, MCTP1, MCTS1, MDFIC, MDM4, MDN1, ME2, MED12L, MED13L, MEF2C, MEF2D, MFSD12, MFSD2A, MGAT1, MGLL, MGME1, MGST1, MGST2, MIA3, MIB2, MIDEAS, MIF4GD, MIIP, MILR1, MIS18BP1, MLEC, MLF2, MME, MMP23B, MNAT1, MOB1A, MOB1B, MORF4L2, MOXD1, MPEG1, MPG, MPZL1, MRE11, MRPL16, MRPL34, MRPL36, MRTFA, MS4A6A, MSL3, MSRB3, MTCL2, MTDH, MTHFD2L, MTIF3, MTMR1, MTMR10, MTMR14, MTPN, MTURN, MX1, MXD4, MYB, MYBL2, MYCBP, MYCL, MYD88, MYDGF, MYL12A, MYL6B, MYO15B, MYO1E, MYO9A, MZB1, N4BP2, N4BP2L1, NAA25, NAA40, NACA, NADK, NAGA, NAGK, NAPA, NBDY, NBPF10, NBPF14, NCF1, NCF4, NCKAP1L, NCOA1, NCOA3, NCOA4, NCOA7, NCSTN, NDRG1, NDUFA2, NDUFA7, NDUFA9, NDUFB1, NDUFB4, NDUFC2, NDUFS2, NDUFV2, NECTIN1, NEGR1, NEK8, NENF, NF1, NFATC2IP, NFX1, NGLY1, NHLRC3, NHP2, NIBAN3, NIN, NIPA1, NIPA2, NKIRAS2, NLRP7, NME2, NME4, NMT1, NNT, NOPCHAP1, NOTCH2, NOTCH4, NPC1, NPC2, NR3C1, NRDC, NREP, NRP1, NT5C2, NUCB1, NUCB2, NUDT1, NUDT17, NUDT22, NUDT5, NUMA1, NUP160, NUP210, NUP42, NUS1, OAS1, OAZ1, ODC1, OFD1, OGT, OPN3, ORAI2, OS9, OSBPL11, OSBPL9, OST4, OSTC, OTULIN, OTULINL, OXR1, P2RX1, P2RY14, P2RY6, P3H2, P4HB, PABPN1, PACS2, PACSIN1, PAFAH2, PAIP1, PAIP2, PAIP2B, PALD1, PAN3, PAPLN, PARK7, PARP10, PARVB, PARVG, PAXX, PBRM1, PBX2, PBX3, PCBP2, PCDH9, PCF11, PCM1, PCMTD1, PCNX4, PDCD4, PDE4B, PDIA3, PDIA4, PDIA6, PDPK1, PDXP, PEA15, PECAM1, PFDN2, PFKFB2, PGD, PGGT1B, PHACTR1, PHB1, PHC3, PHEX, PHF14, PHYKPL, PI4KA, PIK3AP1, PIK3CD, PIK3CG, PIP5K1A, PLAAT3, PLAC8, PLAGL1, PLCB4, PLCG2, PLD4, PLEK, PLEKHA2, PLEKHD1, PLIN3, PLP2, PLPP1, PLVAP, PLXNA4, PLXNB2, PMEPA1, PNISR, PNN, PNOC, POLB, POLD2, POLG, POLK, POLR2J3, POMP, PPARA, PPCDC, PPIA, PPIB, PPM1G, PPM1J, PPM1K, PPP1R14A, PPP1R14B, PPP1R15A, PPP1R16B, PPP1R9B, PPP3R1, PPP6R1, PRDX6, PRIM2, PRKAR1A, PRKCB, PRKCD, PRKRA, PRMT2IP, PRMT7, PROC, PRPF40A, PRXL2A, PSAP, PSENEN, PSMA2, PSMA3, PSMA4, PSMA6, PSMB8, PSMD9, PTBP3, PTCRA, PTEN, PTGDS, PTK2, PTK7, PTMS, PTPMT1, PTPN2, PTPRE, PTPRJ, PTPRM, PTPRS, PTRHD1, PXK, PXMP2, PYCARD, QDPR, QKI, R3HDM1, RAB11FIP1, RAB1A, RAB2B, RAB34, RAB4B, RAB5IF, RABEP1, RABGAP1L, RAD51AP1, RALGPS2, RAP1GAP2, RAP1GDS1, RAP2A, RAPGEF2, RASD1, RASGEF1B, RASSF2, RASSF8, RBBP4, RBBP7, RBIS, RBM26, RBM47, RBM6, RBMS3, RBMX, RBX1, RDH14, RECQL5, RELT, REPIN1, RERE, RFLNB, RFX3, RGS18, RGS7, RHBDD1, RHBDF2, RHEX, RHOA, RIMS3, RIOX2, RIPOR1, RMC1, RMDN1, RNASE6, RNASEH2B, RNASEK, RNASET2, RNF11, RNF122, RNF13, RNF130, RNF144B, RNF149, RNF213, RNF5, ROGDI, RPL22L1, RPL23, RPL37A, RPLP0, RPN1, RPN2, RPP25, RPS11, RPS6KA2, RPS6KA3, RPS6KA4, RPS8, RRAGC, RRBP1, RREB1, RSRP1, RTF2, RUBCN, RUBCNL, RUFY1, RUFY3, RUNX2, RYBP, S100PBP, SAMD12, SAMHD1, SAP30BP, SCAF11, SCAI, SCAMP2, SCAMP4, SCAMP5, SCARA5, SCARB1, SCARB2, SCFD1, SCMH1, SCN9A, SCRN1, SCT, SCYL3, SDHAF3, SDK2, SEC11C, SEC31A, SEC61A1, SEC61A2, SEC61B, SEC61G, SEC62, SEC63, SEL1L3, SELENOF, SELENOH, SELENOS, SELL, SELPLG, SEMA3C, SEMA5A, SENP2, SENP6, SEPHS1, SEPTIN11, SEPTIN2, SEPTIN9, SERBP1, SERF2, SERINC3, SERP1, SERPINB8, SERPINF1, SERPINF2, SERTAD2, SERTAD3, SET, SETBP1, SETD2, SETX, SFMBT2, SFT2D1, SFT2D2, SGSM3, SH2B3, SH2D3C, SH3BP4, SH3D19, SH3KBP1, SH3TC1, SHD, SHOC2, SHTN1, SIDT1, SINHCAF, SIRPB1, SIT1, SIVA1, SKAP2, SKIC3, SLA2, SLAMF7, SLC12A2, SLC12A3, SLC15A4, SLC1A5, SLC20A1, SLC23A2, SLC25A3, SLC25A5, SLC2A1, SLC2A11, SLC2A6, SLC2A8, SLC30A5, SLC33A1, SLC35A3, SLC35F3, SLC35H1, SLC37A1, SLC38A1, SLC38A2, SLC38A9, SLC39A10, SLC39A6, SLC3A2, SLC41A2, SLC43A3, SLC44A2, SLC66A2, SLC7A11, SLC7A5, SLC7A6, SLC9A7, SLFN11, SLITRK5, SMARCB1, SMARCE1, SMC6, SMCO4, SMG7, SMIM14, SMIM19, SMIM3, SMIM5, SMOC1, SMPD3, SMU1, SNAP29, SNCA, SND1, SNN, SNRNP25, SNRNP27, SNRPB2, SNRPN, SNTA1, SNX18, SNX29, SNX3, SNX4, SNX9, SOX4, SP110, SP3, SPART, SPATS2, SPCS1, SPCS2, SPCS3, SPG11, SPHK1, SPIB, SPINT2, SPNS3, SPTLC2, SRC, SREK1, SREK1IP1, SRGAP2, SRP14, SRP19, SRPRA, SRSF1, SRSF6, SRSF9, SSR1, SSR3, SSR4, ST14, ST3GAL2, ST3GAL4, ST6GALNAC4, STAM2, STAMBPL1, STARD7, STAT1, STAT2, STK11IP, STMN1, STRBP, STT3A, STX18, STX7, STXBP2, SUB1, SUGT1, SULF2, SUMF2, SUMO3, SUPT3H, SUPT5H, SUSD1, SUZ12, SVIP, SYCP2L, SYK, SYNGR1, SYNGR2, SYS1, TACC1, TAF10, TAGLN2, TALDO1, TAOK3, TAPBP, TARBP1, TASL, TASP1, TATDN3, TAX1BP3, TBC1D14, TBC1D32, TBC1D4, TBC1D5, TBC1D8, TBC1D9, TBC1D9B, TBCA, TBL1XR1, TBX19, TCF3, TCF4, TCL1A, TDRD3, TEP1, TET2, TEX2, TFEC, TFRC, TGFBI, TGFBR2, TGIF2, THUMPD2, TIFAB, TIMM13, TIMM8B, TLE3, TLR10, TLR7, TLR9, TM2D2, TM7SF2, TM9SF2, TM9SF3, TMA16, TMBIM6, TMCC1, TMCO1, TMED10, TMED2, TMED3, TMED9, TMEM109, TMEM131, TMEM141, TMEM14B, TMEM167A, TMEM170B, TMEM242, TMEM248, TMEM258, TMEM260, TMEM268, TMEM38B, TMEM53, TMEM63A, TMEM8B, TMIGD2, TMT1A, TMX1, TMX3, TNFRSF17, TNFRSF21, TNFSF13B, TNKS2, TNNI2, TNRC6B, TNS3, TOP1, TOP2B, TOP6BL, TOR1AIP1, TOR3A, TP53I11, TP53I13, TPM2, TPP1, TRA2A, TRABD, TRAF3, TRAF4, TRAK1, TRAM1, TRAPPC1, TRAPPC12, TRAPPC8, TRAPPC9, TRIM22, TRIM38, TRIM44, TRIM5, TRIM8, TRIP10, TRIP12, TRIT1, TRPM2, TSPAN13, TSPAN3, TTC14, TTC17, TTC24, TTC28, TTC3, TTC39A, TTC7A, TTYH2, TUBA1B, TUBB6, TUBGCP3, TULP4, TUT4, TXN, TXNDC5, TXNL4A, TYROBP, UBA6, UBB, UBE2D2, UBE2E2, UBE2E3, UBE2J1, UBE2K, UBE2L3, UBE2W, UBL7, UBR2, UBXN4, UCHL3, UCK2, UCP2, UFC1, UFL1, UGCG, ULK1, UNC119, UNC93B1, UPF2, USF2, USO1, USP15, USP24, USP32, USP9Y, UTP6, UTRN, UTY, UVRAG, VAMP8, VAV3, VCL, VEGFB, VEZF1, VIPR2, VMA21, VOPP1, VPS13C, VPS36, VPS45, VRK2, WAC, WDFY2, WDFY4, WDR1, WDR70, WNT10A, WWOX, XBP1, XPNPEP1, XXYLT1, YLPM1, YME1L1, YPEL1, YPEL5, YWHAE, ZBTB10, ZBTB33, ZCCHC7, ZDHHC12, ZDHHC14, ZDHHC17, ZDHHC21, ZDHHC24, ZDHHC4, ZEB2, ZFAND3, ZFAT, ZFP91, ZFYVE26, ZMIZ1, ZMIZ2, ZMYM2, ZMYM4, ZMYND8, ZNF175, ZNF207, ZNF22, ZNF280D, ZNF296, ZNF506, ZNF518A, ZNF556, ZNF589, ZNF652, ZNF706, ZNF710, ZNF736, ZNF787, ZNF789, ZNF791, ZNF800, ZNRF2, ZRANB2, ZSWIM6

Column: 41467_2024_48195_MOESM5_ESM.xlsx-cDC1-gene
Genes (236): ACTB, ACTG1, ADAP2, ADISSP, AIF1, ALDH2, ANXA5, AP1S2, AP2S1, APOC1, APOC2, APOE, ARPC1B, ARPC3, ATOX1, ATP5F1E, ATP5MC2, ATP5ME, ATP5MG, ATP5MK, BHLHE41, BIN1, BLVRB, BRI3, BTF3, C1QA, C1QB, C1QC, C1orf54, C3, CALHM6, CALM2, CCND1, CD14, CD68, CD74, CDK2AP1, CFL1, CHCHD10, CLEC9A, CLTA, COMMD6, COX4I1, COX7C, CST3, CSTA, CSTB, CXCL16, CYBB, CYFIP1, DAB2, DBI, DBNDD2, DDAH2, DPYSL2, DYNLL1, EEF1A1, EEF1B2, EEF1G, EIF1, EIF3K, EIF4A1, EPB41L2, F13A1, FAU, FCER1G, FCGBP, FCGR1A, FCGR3A, FKBP1A, FOLR2, FSCN1, FTH1, FTL, FUOM, GABARAP, GAPDH, GATM, GNG10, GNG5, GPR34, GPX4, GSN, GSTP1, H1-0, H3-3A, HAMP, HCK, HLA-DMA, HLA-DPA1, HLA-DPB1, HLA-DQA1, HLA-DQB1, HLA-DRA, HLA-DRB1, HLA-DRB5, HMOX1, HNMT, HOMER3, HPGDS, HSPB1, IFITM3, IGSF6, IL18, LAMTOR4, LAP3, LGALS9, LMO2, LST1, LTC4S, LY86, LY96, LYVE1, MARCKS, MARCO, MEF2C, MNDA, MPP1, MS4A6A, MYL6, NACA, NINJ1, NME2, NPC2, NPL, OAZ1, OGFRL1, PFDN5, PGLS, PKIB, PLAAT3, POMP, PPIA, PRDX1, PSAP, PTMA, PTMS, PYCARD, PYGL, RAB13, RAB32, RAC1, RACK1, RB1, RGS10, RHOA, RNASE1, RPL10A, RPL11, RPL12, RPL15, RPL17, RPL18A, RPL19, RPL21, RPL22, RPL23, RPL23A, RPL24, RPL26, RPL27, RPL27A, RPL29, RPL31, RPL32, RPL34, RPL35, RPL35A, RPL36A, RPL37, RPL37A, RPL38, RPL39, RPL4, RPL5, RPL6, RPL7, RPL7A, RPL8, RPL9, RPLP0, RPLP1, RPLP2, RPS10, RPS11, RPS13, RPS16, RPS17, RPS18, RPS2, RPS23, RPS24, RPS3A, RPS4X, RPS5, RPS6, RPS8, RPS9, S100A11, S100A9, SCIN, SCN1B, SDCBP, SEC11A, SELENOP, SERF2, SERPINF1, SH3BGRL, SHTN1, SLC25A5, SLC25A6, SNCA, SNX3, SPI1, SPP1, TMEM14C, TMEM176B, TMSB10, TMSB4X, TOMM7, TPMT, TPT1, TREM2, TSPO, TUBA1B, TYROBP, UBA52, UQCR11, UQCRB, UQCRH, VAMP3, VAMP8, YBX1, YBX3, YWHAE, YWHAH

Column: 41467_2024_48195_MOESM5_ESM.xlsx-cDC2-gene
Genes (731): ACER3, ACSL4, ACTB, ACTN1, ACTR2, ACY3, ADA2, ADAM28, ADAP2, ADGRE2, ADISSP, AFF3, AHR, AIF1, AIG1, AKAP13, ALCAM, ALDH2, ALOX5, ALOX5AP, ANXA5, AP1B1, AP1S2, AP2S1, APAF1, APEX1, APLP2, APOBR, APPL1, AREG, ARF3, ARF5, ARF6, ARHGAP18, ARHGAP24, ARHGAP26, ARHGAP5, ARL5A, ARPC1B, ARPC2, ARPC3, ARPC5, ARRB1, ARRB2, ASAP1, ATG3, ATP1B1, ATP1B3, ATP2B1, ATP5F1E, ATP6AP2, ATP6V0B, ATP6V0D1, ATP8B4, AXL, B3GNT5, B4GALT1, BANK1, BASP1, BATF3, BAZ2B, BCAR3, BCL11A, BEX4, BHLHE41, BID, BLNK, BLOC1S6, BMP2K, BRI3, BRI3BP, BRK1, BST2, BTK, C19orf38, C1orf162, C1orf54, C1orf56, C9orf72, CACNA2D3, CACUL1, CADM1, CALHM6, CALM2, CAMK1, CAMK1D, CAMTA1, CAP1, CAPG, CAPZA2, CARMIL1, CAT, CBFA2T3, CBL, CBX6, CCDC112, CCDC50, CCDC6, CCDC88A, CCND1, CCSER1, CD1C, CD1D, CD1E, CD302, CD33, CD4, CD55, CD74, CD83, CD86, CD9, CDK14, CDK2AP1, CEBPD, CELF2, CEP170, CERS6, CFP, CHLSN, CHMP1B, CHP1, CHST11, CIAO2A, CIITA, CKLF, CLCN5, CLEC10A, CLEC12A, CLEC17A, CLEC4A, CLEC4F, CLEC5A, CLEC7A, CLEC9A, CLNK, CMIP, CMTM6, CNPY3, COL9A2, COMMD6, COMT, COTL1, COX5A, COXFA4L3, CPED1, CPQ, CPVL, CREB5, CREM, CRTAP, CSF1R, CSF2RA, CSF3R, CST3, CSTA, CSTB, CTBP2, CTNNA1, CTNNB1, CTNNBIP1, CTNND1, CTSH, CTSS, CTSZ, CTTNBP2NL, CUX1, CX3CR1, CXCL16, CYBA, CYP2S1, CYP51A1, CYRIA, CYRIB, DAPK1, DAPP1, DBI, DBNDD2, DDAH2, DENND1A, DENND1B, DEPTOR, DGKG, DHRS9, DIPK2A, DISC1, DNAJC15, DNAJC4, DOCK4, DOCK5, DOCK8, DPYSL2, DSE, DST, DTNA, DUSP1, DUSP22, DUSP23, DYNLL1, EAF2, EEIG2, EFHD2, EIF2AK4, EIF3L, EIF4A1, EIF4EBP1, EIF4G3, ELMO1, ELOVL5, EMILIN2, ENHO, ENTPD1, EPS8, ERCC1, ETS2, ETV5, ETV6, EVI5, FADS1, FAM135A, FBP1, FCER1A, FCER1G, FCGR2A, FCGR2B, FCGRT, FCHSD2, FES, FGD2, FGD4, FGL2, FGR, FHIP1A, FILIP1L, FKBP1A, FLOT1, FLT3, FMNL3, FNIP2, FOS, FOSL2, FOXN3, FPR1, FPR3, FRMD4A, FRMD4B, FTH1, FUOM, GAB2, GABARAP, GABARAPL2, GAPDH, GAPT, GAS7, GCA, GDI2, GK, GLIPR1, GLIPR2, GNA12, GNA15, GNAI2, GNAQ, GNAS, GNB4, GNG10, GNG5, GNG7, GOLIM4, GPAT3, GPR157, GPRIN3, GPX4, GRB2, GRK3, GRN, GSN, GSTP1, H3-3A, HACD4, HAVCR2, HCK, HCLS1, HDAC9, HEBP1, HERPUD1, HEXA, HEXB, HGSNAT, HHEX, HIF1A, HIP1, HLA-DMA, HLA-DMB, HLA-DOA, HLA-DPA1, HLA-DPB1, HLA-DQA1, HLA-DQA2, HLA-DQB1, HLA-DRA, HLA-DRB1, HLA-DRB5, HMGA1, HMGN1, HMGN3, HNMT, HNRNPH1, HOOK3, HPS5, HSBP1, HSD17B12, IER3, IFI16, IFI30, IFITM3, IFNGR1, IFNGR2, IFT20, IGFBP7, IGFLR1, IGSF6, IKBIP, IL13RA1, IL17RA, IL18, IL18R1, IL1R1, IL1R2, IMPA2, INPP5D, INSIG1, INSR, IRAK3, IRF4, ITGAM, ITGAX, ITGB2, ITPR1, ITPRIPL2, JAK2, JAML, JARID2, JAZF1, JUNB, JUND, KCNK6, KCTD12, KIAA0930, KIF16B, KLF4, KLHL5, KYNU, LACTB, LAMTOR1, LAMTOR2, LAP3, LAPTM4A, LAT2, LDLRAD4, LGALS1, LGALS2, LGALS3, LGALS9, LILRB3, LIMS1, LMO2, LPCAT2, LPGAT1, LRMDA, LRRC25, LRRFIP1, LRRK1, LRRK2, LSP1, LST1, LTC4S, LY86, LY96, LYL1, LYN, LYST, LYZ, MACROH2A1, MAGEF1, MAML3, MAN1A1, MAN2B1, MAP2K1, MAP3K13, MAP3K20, MAP3K8, MARCHF1, MARCKS, MAT2A, MBOAT7, MCTP1, MEF2A, MEF2C, MEIKIN, METRNL, MFSD1, MGST2, MICAL2, MIS18BP1, MLEC, MNDA, MOB1B, MOB3B, MPEG1, MPST, MS4A4A, MS4A4E, MS4A6A, MS4A7, MSR1, MSRB2, MT-ATP8, MT-ND3, MTDH, MTHFD1L, MYO1D, MYOF, NAGA, NAGK, NAMPT, NAP1L1, NAV1, NCF2, NCKAP5, NCOA4, NDRG2, NEGR1, NET1, NFE2L2, NIBAN1, NIPSNAP3A, NIPSNAP3B, NLRP3, NMB, NME2, NOPCHAP1, NOTCH2, NPC2, NR3C1, NR4A2, NR4A3, NRARP, NRIP1, NUDT1, NUDT16, NUDT3, NUMB, OAZ1, OGFRL1, OPN3, OSBPL11, OSCAR, OSTC, OTULINL, P2RY13, P2RY14, P2RY6, P3H2, PABPC1, PABPC4, PADI2, PAK1, PALD1, PALLD, PALM2AKAP2, PARM1, PARVG, PBX3, PCBP2, PDCL3, PDE4A, PDE4B, PEA15, PEAK1, PGLS, PHACTR1, PHC2, PICALM, PIK3CG, PILRA, PKIB, PKM, PLAAT3, PLAGL1, PLAUR, PLB1, PLBD1, PLCB2, PLD4, PLEK, PLEKHO1, PLSCR1, PLXDC2, PLXNB2, PLXNC1, POLD4, POMP, PON2, POU2F2, PPA1, PPARD, PPP1CB, PPP1R14A, PPT1, PRAM1, PRCP, PRKAR1A, PRKCE, PSTPIP2, PTAFR, PTMS, PTPN18, PTPN6, PTPRE, PTRHD1, PTTG1IP, PXDC1, PYCARD, QKI, RAB11FIP1, RAB31, RAB32, RAB34, RAB7A, RAC1, RALA, RAPGEF1, RAPH1, RASAL2, RASSF2, RASSF4, RB1, RBM47, RBPJ, RCC2, RCOR1, REL, REPS2, REV3L, RFTN1, RGS1, RGS10, RGS18, RGS2, RHOB, RHOC, RHOG, RILPL2, RIN3, RNASE6, RNASEK, RNASET2, RNF130, RNF144B, RNF149, RNH1, RPL23, RPS24, RPS6KA3, RTN1, RTN4, RUFY3, RUNX1, S100A10, S100A11, S100A4, S100A6, S100Z, SAMHD1, SAT1, SCIMP, SCRN1, SDCCAG8, SEC11A, SEC14L1, SEL1L3, SERP1, SERPINA1, SERPINB6, SERPINF1, SERTAD2, SET, SFT2D1, SFT2D2, SGK1, SH2B3, SH3BGRL, SH3BP4, SH3KBP1, SH3TC1, SHTN1, SIPA1L1, SIPA1L3, SIRPA, SKAP2, SKIL, SLC15A3, SLC16A3, SLC1A5, SLC25A3, SLC25A5, SLC41A2, SLC43A2, SLC8A1, SLC9A7, SMAP2, SMCO4, SMIM14, SNCA, SNX10, SNX3, SOX4, SPATS2L, SPECC1, SPI1, SPIB, SPINT2, SPTLC2, SRGN, SSR1, SSR3, ST18, ST3GAL6, STK17B, STK3, STK38L, STMP1, STX7, SULF2, SUMO3, SUPT4H1, SUSD6, SVBP, SWAP70, SYAP1, SYK, SYNGR2, TACC1, TAMALIN, TAOK3, TAX1BP3, TBC1D22A, TBC1D5, TBC1D9, TBXAS1, TCEAL4, TCF4, TENT5A, TET2, TGFBI, THEMIS2, TIGAR, TIMP1, TIMP2, TLR1, TLR10, TM6SF1, TMCC3, TMEM109, TMEM14C, TMEM154, TMEM219, TMEM273, TMEM97, TMSB10, TNFSF13, TNFSF13B, TNNI2, TNRC18, TPM3, TPM4, TPP1, TRAK1, TRIB1, TRIM8, TRIO, TRMT1, TRPS1, TSPAN3, TSPAN33, TSPO, TST, TUBA1A, TUBA1B, TVP23A, TXNDC17, TYMP, TYROBP, UBAC1, UBASH3B, UBE2E2, UBE2F, UBE2W, UQCRH, UST, UVRAG, VAMP8, VASH1, VAV3, VEGFA, VMO1, VOPP1, VPS35, VSIG4, WARS1, WDFY3, WDFY4, WSB1, YBX1, YBX3, YIF1B, YWHAE, YWHAH, ZBTB46, ZEB2, ZFAND5, ZFHX3, ZFP36, ZFP36L1, ZMIZ1, ZNF106, ZNF385A, ZNF467, ZNF503, ZNF710

Column: 41467_2024_48195_MOESM5_ESM.xlsx-Mono1-gene
Genes (1071): ABHD2, ABR, ACAP2, ACER3, ACP3, ACSL4, ACTB, ACTN1, ACTR2, ADA2, ADAM15, ADAM28, ADAP2, ADCY7, ADGRE2, ADISSP, AFF3, AGO4, AGPAT2, AGPAT3, AGTPBP1, AGTRAP, AHR, AIF1, AKR1A1, ALCAM, ALDH2, ALDH3B1, ALOX5, ALOX5AP, ANAPC11, ANO6, ANP32A, ANPEP, ANXA2, ANXA4, ANXA5, AOAH, AP1B1, AP1S2, AP2M1, AP2S1, APAF1, APEX1, APLP2, APOBEC3A, APOBR, APP, ARAP1, ARF3, ARF5, ARHGAP18, ARHGAP22, ARHGAP24, ARHGAP26, ARHGAP27, ARHGEF10L, ARHGEF40, ARID1A, ARID3A, ARL11, ARL8B, ARPC1B, ARPC2, ARPC3, ARPC4, ARPC5, ARPIN, ARRB1, ARRB2, ARRDC4, ASAH1, ASAP1, ASCL2, ASGR1, ASGR2, ASPH, ASRGL1, ATG16L2, ATG3, ATG4C, ATG7, ATOX1, ATP11A, ATP5F1C, ATP5F1D, ATP5F1E, ATP5MC2, ATP5MC3, ATP5ME, ATP5MF, ATP5MG, ATP5MJ, ATP5PB, ATP6AP1, ATP6AP2, ATP6V0A1, ATP6V0B, ATP6V0C, ATP6V0D1, ATP6V1A, ATP6V1B2, ATP6V1F, ATP8B4, AZI2, BACH1, BANF1, BASP1, BATF3, BAZ2B, BCAT1, BCKDK, BICD2, BLOC1S1, BLVRA, BLVRB, BMP2K, BNIP2, BNIP3L, BRI3, BRI3BP, BRK1, BST1, BST2, BTF3L4, BTK, C19orf38, C1orf162, C3AR1, C5AR1, C9orf72, CAB39, CACNA2D3, CACNA2D4, CALHM6, CALM2, CAMK1, CAMK1D, CAMKK2, CAMTA1, CANX, CAP1, CAPG, CAPNS1, CAPZA2, CARD16, CARD9, CASP1, CASP4, CAST, CAT, CATSPER1, CBL, CCDC112, CCDC170, CCDC88A, CCL2, CCNY, CCPG1, CCR1, CCR2, CD14, CD163, CD1C, CD1D, CD300E, CD300LB, CD300LF, CD302, CD33, CD36, CD4, CD63, CD68, CD74, CD86, CD9, CD93, CDA, CDK2AP1, CDV3, CEBPA, CEBPB, CEBPD, CEBPG, CEP170, CERS6, CFD, CFP, CHCHD10, CHLSN, CHP1, CHPT1, CIAO2A, CIITA, CIMAP1B, CKLF, CLEC10A, CLEC11A, CLEC12A, CLEC4A, CLEC4D, CLEC4E, CLEC5A, CLEC7A, CLIC4, CLMN, CLTA, CLTC, CMIP, CMTM3, CMTM6, CNPY3, CNTLN, COLEC12, COLGALT1, COMMD9, COMT, COPE, CORO1C, COTL1, COX5A, COX5B, COX6B1, COX7B, COX8A, CPEB4, CPED1, CPM, CPNE8, CPPED1, CPVL, CR1, CREB5, CREG1, CRTAP, CSF1R, CSF2RA, CSF2RB, CSF3R, CSRP1, CST3, CSTA, CSTB, CTBP2, CTBS, CTNNA1, CTNNBIP1, CTNND1, CTSB, CTSD, CTSH, CTSS, CTSZ, CUX1, CX3CR1, CYB5R4, CYBA, CYBB, CYC1, CYFIP1, CYP1B1, CYP51A1, CYRIA, CYRIB, DAPK1, DAPP1, DAZAP2, DBNDD2, DCAF12, DCP2, DDT, DDX60L, DEF8, DENND1A, DENND5A, DENND6B, DHRS4, DHRS4L2, DIAPH2, DISC1, DMXL2, DNAAF9, DNAJC10, DNAJC15, DNAJC4, DOCK2, DOCK4, DOCK5, DOCK8, DOK3, DPYD, DPYSL2, DRAM1, DRAM2, DSE, DTNA, DUSP22, DUSP23, DUSP3, DUSP6, DYNLL1, EAF2, ECHDC1, ECHS1, EEA1, EEIG2, EFHD2, EHBP1L1, EIF1, EIF4A1, EIF4E2, EIF4EBP1, EIF4G3, ELOB, EMILIN2, ENO1, ENTPD1, ENY2, EPB41L3, EPSTI1, ERCC1, ETHE1, ETS2, ETV6, EVI2A, EVI2B, EVI5, F13A1, FABP5, FADS1, FAM120A, FAM135A, FAR1, FBP1, FBXL5, FCER1A, FCER1G, FCGR1A, FCGR2A, FCGR2B, FCGR3A, FCGRT, FCHO2, FCHSD2, FCN1, FES, FGD2, FGD4, FGL2, FGR, FHL3, FIBP, FKBP15, FKBP1A, FLII, FLOT1, FN1, FNDC3B, FOS, FOXN2, FOXN3, FPR1, FPR3, FRAT2, FRMD4B, FTH1, FTL, FUCA2, FUOM, GAA, GAB2, GABARAP, GALK1, GAPDH, GAPT, GAS7, GASK1B, GBGT1, GCA, GCNT2, GDI2, GGCT, GIMAP8, GLB1, GLIPR1, GLIPR2, GLRX, GLT1D1, GLTP, GLUL, GM2A, GNAI2, GNAQ, GNB1, GNB2, GNB4, GNG10, GNG5, GNS, GPAT3, GPBAR1, GPX4, GRB2, GRINA, GRK3, GRN, GSN, GSTO1, GSTP1, GTF2I, H1-0, H3-3A, HACD4, HADHB, HAUS4, HCK, HCLS1, HCST, HDAC9, HDHD5, HDLBP, HEBP1, HEBP2, HEXA, HEXB, HHEX, HIF1A, HIGD2A, HIPK2, HIPK3, HK3, HLA-DMA, HLA-DMB, HLA-DOA, HLA-DPA1, HLA-DPB1, HLA-DQA1, HLA-DQB1, HLA-DRA, HLA-DRB1, HLA-DRB5, HM13, HMGA1, HMGN2, HMGN3, HMOX1, HNMT, HOMER3, HOOK3, HRH2, HSBP1, HSD17B4, HSPA1A, HSPA6, HVCN1, HYCC1, IDH1, IER3, IFI16, IFI27L2, IFI30, IFI44, IFI44L, IFI6, IFIT3, IFITM3, IFNAR1, IFNGR1, IFNGR2, IGFBP7, IGSF6, IKBIP, IL10RB, IL13RA1, IL17RA, IL18, IL6R, IMPA2, IMPDH1, INSR, IQGAP1, IRAK3, IRF2BP2, IRF5, ISG15, ITGAM, ITGAX, ITGB2, ITPR1, ITPRID2, ITPRIPL2, JAK2, JAML, JARID2, JAZF1, JDP2, JMJD1C, KCNE3, KCNK6, KCNQ1, KCTD12, KDM1B, KDM7A, KHDRBS2, KIAA0930, KIF13A, KLF10, KLF4, KLHL8, KYNU, LACTB, LAMP1, LAMP2, LAMTOR1, LAMTOR2, LAMTOR4, LAP3, LAPTM4A, LAPTM5, LAT2, LDLRAD3, LDLRAD4, LEPROT, LGALS1, LGALS12, LGALS2, LGALS3, LGALS9, LILRA1, LILRA2, LILRA5, LILRB1, LILRB2, LILRB3, LIPA, LMO2, LMO4, LPAR6, LPCAT2, LPGAT1, LRMDA, LRP1, LRRC25, LRRC8D, LRRK1, LRRK2, LSM10, LSM4, LSP1, LST1, LTA4H, LTBR, LY86, LY96, LYL1, LYN, LYST, LYZ, MACROH2A1, MAFB, MAML3, MAN2B1, MANBA, MAP3K1, MAP3K11, MAP3K2, MAP3K20, MAP3K3, MAPK14, MAPKAPK3, MARCHF1, MARCKS, MARVELD1, MCRIP2, MCTP1, MED13L, MEF2A, MEF2C, MEFV, MEGF9, METTL9, MFSD1, MGST1, MGST2, MICAL2, MILR1, MIS18BP1, MLEC, MNDA, MOB1A, MOB1B, MPEG1, MPP1, MPST, MRPL33, MRPL52, MS4A4A, MS4A4E, MS4A6A, MS4A7, MSN, MSR1, MSRB1, MSRB2, MTDH, MTPN, MX1, MX2, MYCL, MYD88, MYL6, MYO1F, MYOF, NAA38, NAGA, NAGK, NAIP, NAPRT, NARS1, NBPF14, NCF1, NCF2, NCF4, NCKAP1L, NCOA4, NCOR2, NDUFA1, NDUFA13, NDUFA2, NDUFB1, NDUFB2, NDUFB5, NDUFB7, NDUFS6, NDUFS7, NDUFV3, NEK6, NENF, NF1, NFAM1, NICOL1, NIN, NIPSNAP2, NLN, NLRP12, NLRP3, NME2, NOTCH2, NPC2, NPTN, NRG1, NRGN, NRIP1, NUDT16, NUDT3, NUMB, NUP214, OAS1, OAZ1, OGFRL1, ORAI3, OS9, OSBPL11, OSBPL1A, OSCAR, OTULINL, OXA1L, P2RX7, P2RY13, P4HA1, PABPC1, PABPC4, PAK1, PARP14, PARVB, PARVG, PCBP1, PCBP2, PDXK, PEA15, PECAM1, PELI2, PEPD, PGD, PGK1, PGLS, PGP, PHPT1, PIAS1, PICALM, PID1, PIK3AP1, PILRA, PIP4P2, PKIB, PKM, PLAGL1, PLAUR, PLB1, PLBD1, PLCB2, PLD3, PLEC, PLEK, PLEKHB2, PLEKHO1, PLIN3, PLSCR1, PLXDC2, PLXNB2, PLXNC1, PLXND1, POLD4, POLE4, POLR2L, POMP, POU2F2, PPT1, PRAM1, PRCP, PRDX3, PRDX5, PRELID1, PRKACA, PRKAG2, PRKAR1A, PRKCD, PSAP, PSEN1, PSMB3, PSTPIP2, PTAFR, PTBP3, PTEN, PTGIR, PTPN12, PTPN18, PTPRE, PTPRJ, PTTG1IP, PXK, PYCARD, PYGL, QKI, QPCT, QSOX1, RAB10, RAB11FIP1, RAB13, RAB27A, RAB31, RAB32, RAB34, RAB3D, RAB5C, RAB7A, RAB8A, RAC1, RALB, RAPH1, RASSF2, RASSF4, RB1, RBM47, RBMS2, RBP7, RBPJ, RBX1, RCBTB2, RCC2, RCOR1, REEP5, RETN, RGS18, RGS19, RHOA, RHOG, RHOQ, RILP, RILPL2, RIN2, RIN3, RNASE2, RNASE6, RNASEK, RNF13, RNF130, RNF135, RNF141, RNF144B, RNF149, RNF181, RNF217, RNH1, RNPEP, ROGDI, RPL26L1, RPN1, RPS24, RPS6KA4, RRAS, RREB1, RRP12, RTN1, RTN3, RTN4, RXRA, S100A10, S100A11, S100A12, S100A4, S100A6, S100A8, S100A9, S100Z, SAMHD1, SAP30, SAT2, SBF2, SCARB2, SCIMP, SCLT1, SCO2, SCPEP1, SDCBP, SDCCAG8, SEC11A, SECTM1, SERF2, SERP1, SERPINA1, SERPINB1, SERPINB6, SERPINB8, SESTD1, SFT2D1, SGK3, SGMS2, SH2B3, SH3BGRL, SH3BGRL3, SH3BP2, SHTN1, SIGLEC1, SIGLEC14, SIGLEC9, SIL1, SIPA1L1, SIRPA, SIRPB1, SIRPB2, SKAP2, SLC11A1, SLC15A3, SLC16A3, SLC24A4, SLC25A37, SLC25A5, SLC25A6, SLC2A9, SLC36A4, SLC39A11, SLC43A2, SLC43A3, SLC44A1, SLC66A2, SLC7A7, SLC8A1, SLC9A9, SLFN11, SLFN12, SLIRP, SMCO4, SNCA, SNF8, SNX10, SNX18, SNX2, SNX27, SNX29, SNX3, SNX30, SORL1, SORT1, SOX4, SPECC1, SPG21, SPI1, SPIDR, SPINT2, SPOPL, SPRED1, SPTLC2, SPTSSA, SREK1IP1, SRGAP2, SRGN, SSR1, SSR3, ST3GAL6, ST6GALNAC3, STAB1, STAC3, STARD13, STAT1, STAT2, STK3, STK38L, STMP1, STX10, STX6, STX7, STXBP2, SULF2, SULT1A1, SUMO3, SUPT4H1, SYK, SYNGR1, TACC1, TALDO1, TANC2, TBC1D1, TBC1D5, TBC1D9, TBL1X, TBXAS1, TCEAL4, TCIRG1, TENT5A, TESC, TET2, TET3, TFEB, TFEC, TGFBI, TGFBR1, TGOLN2, THEMIS2, TIAM1, TICAM2, TIMM13, TIMM8B, TIMP1, TIMP2, TIPE2, TK2, TKT, TLN1, TLR1, TLR2, TLR4, TLR5, TLR6, TLR7, TLR8, TM6SF1, TMBIM4, TMEM14C, TMEM167A, TMEM170B, TMEM176A, TMEM176B, TMEM205, TMEM219, TMEM91, TMSB10, TMT1A, TMTC2, TNFAIP2, TNFRSF1A, TNFRSF1B, TNFSF10, TNFSF13, TNFSF13B, TNRC18, TNS3, TP53I3, TPCN1, TPI1, TPM3, TPMT, TPP1, TRAPPC5, TRIM8, TRIO, TRIOBP, TRIQK, TRMT1, TRPM2, TRPS1, TSPAN33, TSPO, TTC7A, TUBA1A, TUBA1B, TXN, TXN2, TXNDC17, TXNIP, TYMP, TYROBP, UBAC1, UBE2D1, UBE2E2, UBE2R2, UBE2W, UNC93B1, UQCC5, UQCR10, UQCR11, UQCRC1, UQCRH, UQCRQ, USP3, UVRAG, VAMP3, VAMP8, VASH1, VASP, VCAN, VDAC1, VENTX, VIM, VMA21, VMP1, VPS13C, VPS29, VPS35, VSIG4, VSIR, VTI1B, WARS1, WAS, WASF2, WASHC4, WDFY2, WDFY3, WDFY4, WDR11, WDR83OS, WLS, WSB1, XAF1, XRCC4, YBX1, YBX3, YWHAE, YWHAG, YWHAH, ZBED11, ZDHHC7, ZEB2, ZFAND3, ZFAND5, ZFHX3, ZFP36L1, ZFP36L2, ZFYVE16, ZNF106, ZNF385A, ZNF438, ZNF467, ZNF516, ZNF710, ZNF804A, ZNHIT1, ZSWIM6, ZSWIM7, ZYX
